Paper: PMC6197266 (part 1 of 2)
Source: Rummagene, which extracts columns of genes from supplementary tables. Genes are given as human symbols even where the study used another organism, and not in the table's order.

Column: 41467_2018_6365_MOESM4_ESM.xlsx-HS-Gene_Name
Caption: of nuclear aggregates upon proteotoxic stress is not dramatically affected upon NEDD8 knockdown (Fig. **1**)  Supplementary Data 1
Genes (2499): NIBAN2 RPL12 SNRPD1 IDH3B ATP5F1B GLRX3 MRPS21 INPP5K RPS26 CETN2 TXNDC5 UFD1 GIGYF2 EFHD2 DHX36 ZFYVE16 SNX12 CELF1 NUCLEOLIN UQCRC2 PRPF8 ELOVL5 POFUT1 ANXA1 ZNF574 RFC2 RFC3 INTS9 ETF1 GOLGB1 ALDOA AP3M1 MCM7 HLTF TMOD3 LIG3 CBR1 DYNLL1 PTPMT1 NCLN EEF1D TWF2 HNRNPUL2 SF3B1 LIMA1 TRA2B LARP1 RB1 CHORDC1 RB1CC1 IPO5 PHF3 XRCC1 HTT FKBP5 POLR1C DAZAP1 FKBP8 NSMCE3 RPL32 AP5B1 PDCD11 TMA16 POLDIP3 HEBP1 OAT AHNAK2 CKAP5 RCL1 LTA4H FBXO7 RPS6KA4 GOLGA3 KIFC1 MRFAP1 SEC23A DIDO1 EIF2A GLYR1 NCBP1 PIK3R4 TXNL1 DNAJA2 WDR62 GPS1 NIBAN1 SUGT1 ITPR3 BUB3 USP14 PRKAG1 QRICH1 DNAJC10 PPID RPS25 TOMM22 MYL12A LASP1 FNTB OSTC VPS4B FASTKD4 SRSF4 RBM3 MBD1 LARS1 PEA15 ACSL3 SAR1A UBE2O RBM42 NOP53 LEPROT SLC25A1 MAGEA3 FEN1 EIF3C RPL30 MRPL14 LGALS3 CDK6 PPP2R1A KLC1 AK1 DNAJC9 ACSF2 NT5E ARHGEF1 BZW2 MAP4 MTHFD1 TP53BP1 NPM1 ATP2A2 RPS15 PSMD11 PSME2 SEC11A CDC40 AP1S2 CDC34 SLMAP POLR2D KDELR1 SMARCD2 MSH2 PRAME ATAD1 VPS51 PEG10 NDC1 ATP6V1C1 HACL2 ATXN10 FDPS URGCP AIMP2 PSMD6 YKT6 SARNP UGDH NOL11 SART3 ACTN4 GNL3 PNPT1 WBP11 RARS1 RAE1 NDUFA10 RICTOR CAMK2G NHP2 POM121C GEMIN5 POP4 H2BC12L FLAD1 HNRNPUL1 PPP2R1B FYCO1 TM9SF3 PDHB DLG1 RTRAF BCAR1 DNAJA1 RPS15A SURF6 VDAC2 HSPA14 NOP10 RANGAP1 INTS11 UBR1 PLIN3 STRAP ZNF318 UBXN1 CC2D1A FBXL15 NAE1 IPO11 DDX31 EPB41L2 PTGES2 ERLIN2 SSBP1 PSMB4 CCDC22 SNRNP200 SMG9 RBBP7 FERMT2 SNX4 BNIP2 RPS19BP1 PPA2 CSNK1A1 TAGLN2 ZC3H4 C3orf38 KIF5B SRSF6 DDX51 EPS15L1 ILF2 CRKL RPS20 TIAL1 TOP2A SLC4A7 MRPL21 SMARCA5 ELOB ARHGAP5 TLCD1 NDUFA13 EIF4G2 ATP5MG GCLM CCT5 CHCHD3 TCERG1 SERPINH1 STT3B KTN1 CCT2 PCYT1A RPA2 RPL24 TRMT10C PDIA6 NAA15 TBC1D15 ARF4 NDUFA12 ARPC1B LTN1 FOXRED1 EMD TMED10 CEP164 PRPF3 URB2 MPDU1 WASHC5 SPOUT1 GSTK1 CHD2 MED12 IPO7 WDR11 HINT1 KIF23 UBE3C H1-10 IMPDH2 DDX1 MYEF2 MRPL19 KIF21A ASCC3 SMARCA2 POLA1 RRP8 UBL5 PARN DEK RPL26 RNH1 RPL34 UBLCP1 FXR2 TRIP13 VTA1 INTS2 ABCE1 IGF2BP1 EPHA2 LRCH3 DDX6 SMAD3 TRIP10 STAM2 SSR4 MTA2 RPL9 RTTN CDC23 LLGL1 HLA-B DCTN3 ADNP CTR9 GFM1 NQO1 CERS5 CSTF2 ILF3 PPAN PRKRA PDIA3 MCU RPLP0 SF3B2 KIF4A RBBP6 SQOR ATP5F1A SLC25A12 CYP51A1 PABPC1 VRK1 FUS MRPS31 MRPL53 TPR PPM1G LSM8 MYL6 NUP153 DHX38 HMGXB3 BAZ1B GTF3C3 SNRNP70 TKFC ACTR2 NHERF2 EDC4 RIF1 PIP4K2C FMNL3 SBDS HNRNPF EIF6 CUL4B C19orf47 RPS5 ARID2 NUMA1 CYFIP1 BUD23 HUWE1 ZMYM3 FAM120A INTS4 NUDT1 ARMC9 NAA40 GIPC1 EIF4A1 RRP1B HAUS5 ACTG1 RBM27 TCOF1 RPL36A RAB39A WRNIP1 SNRPA IQGAP1 TDP2 TBL2 CCT3 MBOAT7 CRIP2 NUF2 USP47 PSMD1 CHD1L CLIC4 FANCD2 GSTP1 GLB1 RBM7 CPSF2 NCAPH UGGT1 DNAJC2 DPF2 AASDHPPT RAP2B SON NANS COPS3 EP400 ASPSCR1 ARMC6 RHOG DBR1 GABPA SLC38A1 MMS19 MRPL37 CCNL1 SAFB2 TPI1 QSOX1 GNL3L ZNF326 PRPS1 TXLNA EIF2D COXFA4L3 SMCHD1 JMJD6 TELO2 HDAC1 ISY1 WTAP CTDSPL2 NUP214 RPP38 VPS45 MICAL1 TMPO WDR18 CALR LRWD1 MRPL47 FABP5 GGCX EIF2S2 CALU OSBPL9 HERC4 FKBP4 ZNF207 CNN2 EIF3G LSM3 MCMBP PRKACA DDX39A ATIC MRPL3 ARHGEF10 CCDC97 STAT2 ACTR1A RAB1A RIPK1 DKC1 CDC73 ATG13 MAD1L1 DNM2 CYB5R3 HSD17B7 ELAC2 ZCCHC8 PUM3 NHLRC2 OPA1 RPS27A PNMA2 NOLC1 POLR1B DCPH1 RAB5C PABPC4 NSDHL ERCC2 ZCCHC10 CASP8 RARS2 SAE1 CBX3 USP7 ATP6V1B2 SERPINE1 MT-ND1 HSD17B10 PBDC1 SLC16A3 PPIE GNAI2 MAP1LC3B EIF4E2 ATP5MF-PTCD1 PARP1 NUP188 HNRNPL UTP25 PTRH2 CSTF1 FIP1L1 VCP TASOR VPS35 LEMD2 KPNA2 SF3A3 AGL MRPS35 EIF3J NRBP1 HELLS TIMM44 SKIC2 EEF1B2 ZNF91 ATG101 MAPK14 UXT AK4 HSP90AB1 RPLP1 P4HB TBC1D13 SLC75A1 SPC24 CCDC88A KIN PSMF1 NCOA2 PUS7 NDC80 NFAT5 SLC16A1 NUP88 CDK7 SREK1 HPRT1 PTPN1 POLE PAFAH1B3 MRTO4 IGF2BP3 IDI1 FHL1 PDCD5 SBF1 PMVK SLC35E1 KRI1 UBXN4 CPN2 CDK5RAP3 RPS24 STXBP1 COIL DDX50 KPNA4 UTP6 H1-4 SLC25A22 TRIB3 RPL13 GRHPR NLE1 ANXA11 ARHGEF28 UHRF1 PDE4DIP RAC1 SCRIB YWHAQ CPNE8 TOLLIP H2AC6 HNRNPLL SNRPD2 GSK3A FXR1 RAB7A TSR1 XRN1 THOC2 NUP210 DUSP11 ANXA5 RPS17 DDX39B FH ZCCHC3 PPHLN1 POLR2A GDI2 RBM4B NXT1 RPS11 PUM1 PPP1CA SYMPK PHF6 DYNC1H1 BCL2L13 RDH14 MYO6 DPH2 PIR DNAJC7 CENPB UBE2M SEH1L BANF1 TSG101 LRSAM1 MRPL39 ACOT1 AK3 ACOT13 COPB1 PMPCA PGRMC2 LAP3 TMX2 MYO9B DHX33 GSDME GRPEL1 SLTM SFPQ KIF14 POLR2B CENPV EIF3K IMP4 ASNS INTS5 DCAF1 DFFA SLC30A7 HSD17B4 TBC1D2 NOP9 WDR6 RRP1 SNX1 RPS18 SERBP1 SHMT2 SPART CHD1 UBE2Z GTF3C1 WDR43 VPS25 PAPOLA DERL1 EEF2 DPCD GNB1 MRPS14 WDR33 PSMC5 SNX9 ACAT1 MRPL48 PGM3 RPN1 STOM SRPK1 UBE2R2 ACAD9 PDCD6 SIN3A STAG1 NACC1 DDX21 PHF14 ABHD11 CHD3 GLUD1 WDR82 MPST NCKAP1 GTF3C4 RPL8 INF2 MAGEA1 FANCI PRKAA1 EIF4H LRPPRC SMU1 PFDN6 HACD3 YTHDF2 AHSA1 OGA AP2A1 IDH3A RUFY1 UTP18 SH3GL1 GNA13 FBL SND1 NAT10 TRRAP XPO1 POLR2I TOR4A KARS1 LSS QNG1 DDX20 ACTR3 PPP1CB TRMT1 DHX15 EIF1AX AXL RPRD1B SERPINB6 UBA1 NOP16 CUL3 MFGE8 MDC1 ANXA4 TMCO1 H3-7 RER1 IDH1 PPIG CFL1 NOP58 NELFA PSMA7 GMIP POLR1G GUF1 KAT7 MAGOHB DRAP1 SAR1B H2BC11 TBL1XR1 HDGFL2 HYOU1 STMN1 PELP1 POP1 PIGK SPR PSMA4 PIK3C2A CSTF3 CLK3 CD2AP LUC7L USP24 DDX23 EIF4A3 PTGR2 MATR3 ABCF1 RPL7 NUP93 MRPS17 RPL28 NUDT5 ATR MPDZ SQLE ANLN PMPCB RACGAP1 TNPO3 FBLL1 PSMD7 PRKDC YWHAZ RCN3 BRD2 SSR3 IMMT NACA PAF1 OXCT1 VDAC1 RRP9 DSTN RUVBL1 LUC7L3 DHCR24 RPF2 OGDH RPRD1A TACO1 UTP15 EML4 YBX1 RNPS1 PATL1 CCDC137 DLAT PPP2R5C POLD1 CDK12 ATP5F1C RBMXL1 PCNT ACLY NSD2 YTHDC2 DNAJC8 CD59 RPL13A SIPA1L3 H2AZ1 GTF2H4 FAF2 KHDRBS1 NOSIP PLOD3 POGZ SSU72 CHID1 TIMM50 PSMB6 MRPL38 CLPTM1 CCT4 NAP1L4 AP1M1 MAGEA4 MPHOSPH10 SDAD1 EIF3M WDR12 ATP1A1 GET4 CNOT1 CDK5 CCAR2 PELO SRSF10 RBM17 PPIL1 ANXA2 CWC27 YARS1 TBC1D4 CD44 MRPS12 UCHL3 ARPC4 RBM5 EMG1 SNX27 GCC2 VIM MRPS7 PRDX5 AKT1 TPM3 KIAA1671 SMC4 CMSS1 YARS2 SRSF1 COPG2 MRPL16 CHMP7 LSM14A POLR2H TUBB3 COMMD4 PSMD2 NSF BCCIP UBE4B CHD8 DPYSL3 PSMC2 PLAU TAP1 CHMP3 RIOK2 SRP14 GNAI3 DTYMK SUMO3 MACF1 MEAK7 USP36 RPS10 GNL1 MYO1C BRCC3 RBM4 POLR1A CDK5RAP2 ACP1 MYOF MAP7D1 ALG2 HSPA1A LMNB1 PSMB3 CAVIN1 REXO4 CBX8 POLR2G NOC4L WDR1 EIF3I RBM8A VCL ZFAND1 ZC3H13 OXSR1 TRIM25 PRKAR1A ARCN1 RBM39 POLR2E VPS39 APTX KPNA6 KMT2A TUFM ATG3 CTDP1 SAMD4B DDX10 TOP2B GPAT3 SPDL1 IK SEC22B RPL15 MVD EIF2S3 DIS3 DYNC1LI1 TEAD4 BAG5 SRCAP RPS3 PIGU EIF3E ANP32E RPS7 PGK1 ILK PIGT SSB SRSF2 MED24 LACTB2 VAV2 SLC3A2 HTRA1 RIC8A TRIP11 SF3A2 PCK2 PPP1R13L RAB14 HNRNPM EXOSC3 CAPZB GAPDH SMN1 CCT7 USP11 SRRT NUDT21 ACIN1 SKIC3 ACTN1 ANAPC1 AGPS TCEA1 TIMM23 FUBP3 CNBP TRIP6 EFTUD2 SEPTIN10 PXN RBM34 MCM4 RPL29 PPP2R5D PCBP2 UBR4 PRKAB1 SH3GLB1 WASHC4 RFC1 APOBEC3C PRPF40A RPTOR YLPM1 CACYBP RFC4 PFN2 AAR2 RNF40 NUP98 DNAJA3 SUMO2 DCAF13 VPS33A RPL10A MRPS25 UBE2N CEBPZ UGP2 NAMPT CAPNS1 NUP85 MTA1 EWSR1 GCN1 DDRGK1 MAP2K2 ERI1 GBE1 SNX17 UTP3 MTOR ZNF512 TNPO1 MRPL49 CHAF1A COMMD9 TJP1 BCKDHA UTP11 COPG1 PPFIBP1 DDX47 ATXN2 RBM25 CDC37 RPL37A AP2M1 CTAG1A PABPN1 SRSF5 SAFB TOX4 CFAP20 ZNF622 HSPD1 SNU13 RBM22 ALG6 ERBIN PARVA SNRPB DNAJC13 MT-ND4 BTAF1 RFC5 CXXC1 RAB35 TBP PDHA1 PSMD5 NUDCD1 SVIL EHD2 NSUN5 NSUN2 SMARCC2 CHMP4B DNM1L AQR CPNE3 DPAGT1 FIBP ZFR VPS50 HSPA8 NUP37 PURA LSM12 KRR1 SLC25A11 MRPS2 ACOT9 HEATR3 EMC3 SMARCA4 PDCL3 HMGA2 FLII RPS27L HK1 GET3 ATP6V1A H3-3A NBN ANAPC5 BZW1 MVP ST13 GSPT1 SNRPG HNRNPC PCID2 PGD TMEM205 RPL7L1 SLK SRSF9 EHD1 GAPVD1 SLC2A1 NDUFA9 RMDN1 ISG15 RAN PEBP1 MED14 CRTAP ACTC1 CCT8 HMGA1 NELFCD TRIM33 RPL35A USP48 RRBP1 COPZ1 RPAP1 SLFN5 MRPL10 MAP1S AARS1 OGT PPIL4 NCAPD3 RANBP2 SUCLA2 MT-ATP6 AP3B1 SMC3 AKT2 MMS22L AP2S1 SCD TLN1 FHL2 RSL24D1 PLRG1 ARL6IP5 NBAS P3H1 MPHOSPH8 NXF1 PTGES3 PTPN11 CASP6 TMEM33 FASN CTNNBL1 CPVL PDP1 PCF11 SKP1 SF3B4 RAB21 HMOX2 TXNDC12 PPP1R12A PDAP1 IQGAP3 TBCD RBM14 NEDD8 GNAQ PRMT5 MRPL9 LUZP1 COQ8B KRT18 PSMB1 MRPL1 GNB2 PHF5A CSNK2A2 UBA3 RAB3D FBXL12 SEC24A AIMP1 DHCR7 EIF3F MAK16 INA KATNAL2 UFL1 COMMD2 CBX1 UBE2V2 AACS HADHB LBR RELA RAB13 MAP3K4 ERCC6L PUS1 PCBP3 DNPH1 EMC2 PAK2 GPATCH8 AFDN ECPAS DOHH IPO4 LMAN1 PWP2 NDUFAF7 RRS1 AURKB RRP15 THOC6 GTF3C2 PCBP1 SEC31A EIF5A UTP20 FLNB PDCD10 PDS5B DIMT1 ANKRD13A CAD KCMF1 HSP90AA1 TNPO2 RPL36AL WDR75 GAR1 CMPK1 SMARCB1 MFAP1 UBA2 JADE2 PRKCI PRKCSH ACO2 BRIX1 SLU7 FRG1 EIF2S1 EEA1 SFXN3 FRYL USP39 STAU1 VEZF1 H2AC18 COMT MKI67 SUMO1 BMS1 HNRNPA3 POLRMT PLEC SRSF7 LDHB WDR77 GPI SRSF11 COMMD3 RRP12 ALDH18A1 PSMD14 SSRP1 CRAT KNTC1 NSMCE1 PRKAR2A URM1 STAU2 TAX1BP3 XRCC5 DDX54 TOMM34 COXFA4 STUB1 AARSD1 TOP1 PAFAH1B2 KIF11 TRMT2A SEPTIN7 ADGRV1 STAT3 EHBP1L1 PLEKHF1 PNO1 PNKP PRRC2C COPE MRPS22 ERC1 VPS26A CBFB SNRNP40 SRSF3 H4C1 WAPL CSK EIF2B4 NCBP3 AHCTF1 SRP68 PKM PHIP NDUFB10 DDX3X FAM50A AKAP17A OTUB1 FARSA BCAR3 PKN1 MRPL58 BAZ2A GAK DDX46 DNAJA4 TOMM40 CSNK2A1 SGTA VAMP3 CLTCL1 MYO1B ARPC2 HEATR5B AHCY MSH6 TUBB2B CNOT7 SH3KBP1 SGPL1 GTF2E2 MRPL45 MYH14 NOP14 RSF1 MVK GCFC2 ZYX TRIM23 UNC119 ABCD3 CDK5RAP1 RPP30 VIRMA TFCP2 TRA2A NMT1 ENO1 GEMIN4 RPA3 CNN3 DNMBP VPS4A SCFD1 RAB1B EIF4G3 DCAF16 TAF2 PSPC1 MOV10 COPA L2HGDH PLEKHS1 DPP9 WDR3 ARF1 UTP14A LYAR MND1 VAPA LSG1 SPCS3 RALB TUBGCP4 FKBP1A RBBP4 NFS1 RAVER1 MED23 UMPS SUPT6H SLIRP RO60 THOC1 NOC2L STK10 RIN1 CEP170 PRXL2A FCF1 RPS3A COX7A2 TRMT112 GART PSIP1 COQ6 GLO1 ZW10 PCNA RPL5 PPM1F H1-3 CDC42BPB AGFG1 FLCN SOAT1 NDUFS2 HNRNPU RPL23 NONO TTC27 TRIM47 DHX57 BIRC6 SCAF8 ABCB7 VCPIP1 PGAM1 INPPL1 ATP6V0D1 MLH1 RAB3B ARAP1 COPS6 CHTOP RNPEP NSFL1C WDR74 VAC14 TSLIG3B SNF8 CARHSP1 ZNF638 KIFBP DCTN1 SP3 GNAS BAG2 NEDD4 CPSF3 BUD31 DDB1 SLC38A2 TTLL12 TSLIG3A HNRNPH2 DHFR PRPF4 RBM19 PPIB GSN PA2G4 RPL22 RACK1 EIF2AK4 POLD2 MRPL24 TRMT1L SMG8 DBT RPL19 UQCRC1 HNRNPH3 HDAC2 INTS3 SNX5 HCFC1 DNAAF5 RPLP2 RETSAT RAB32 SLC25A3 FANCG S100A10 MAP1B PRDX6 RBMX HNRNPAB MCCC2 WDR46 PCM1 DDOST EIF5B WDR36 RRM2 PPOX RAB8A CTNNA1 RCN2 DPYSL5 SPAG9 ECI2 PRMT1 AAAS AAK1 RPS27 SUPT5H CAPZA2 MYBBP1A PUF60 RALA SNRPD3 SCAMP4 GSTM3 CUL4A PSME4 DSP SENP3 LPP NFKB2 HSPA6 MRPS9 MT-CO3 ACOT7 GTF3C5 COPS7A SPATS2 NCOR2 AP1B1 POLR1E CYC1 DPYSL2 GLOD4 CSTB HSPA5 DDX55 DYNC1LI2 CAP1 SUCLG2 GRWD1 COPB2 RAP1B SYNJ2 KPNA1 XRCC6 KHSRP ANKHD1 PFKP STAM BIN3 ZMYND8 TBL3 TAMM41 EHMT2 PITRM1 PAICS NOP56 SPTAN1 HEATR1 YWHAG ELP3 EIF3D UQCC1 OTUD6B NOB1 HSPA4 RAD23B ADRM1 IFT25 ABT1 NUP43 MAGEA10 U2AF2 SRPRA CAMK2D MTX2 CPNE1 GLS HNRNPH1 OTUD4 PCMT1 ARL2BP TUBB8 THADA APEX1 EIF3B TKT EPRS1 SNX8 NOM1 RCN1 BOP1 ARMC8 NUDT19 BCS1L SRP9 SURF4 AP1S1 PPP6R2 RPS23 IPO9 PSMC3 NUP62 NUDCD2 HELZ SMS RPL36 URB1 PPIL3 IPO13 HSPA9 PDLIM7 RTN4 PPP2R2A LAS1L TRIP12 PPP4R1 HAT1 APOC3 CUL7 NCDN RPL27A SWAP70 CS CGAS RAB6A KIF2A SNX2 NTMT1 YBX3 PLEKHA5 HGS OVCA2 FTSJ3 NUDCD3 RPS2 TTC9C CHD4 DST TEX10 RPS16 RAB5B TP53BP2 IFIH1 CFAP144 UPF1 CPSF7 RIOX1 LONP1 TPT1 EIF4G1 MTX1 RANBP1 CPT1A ARFGAP1 AIP RPS12 SNX6 TFIP11 PTPN23 NOP2 CLNS1A RNGTT TPX2 TBK1 MOB1A OSTF1 RBM28 ETFA VKORC1L1 PREP PPWD1 HSPH1 RBM12B MRI1 MAGOH NDUFAF4 UBQLN2 METTL1 GIPC2 LSM2 GATAD2A SF1 MON2 GORASP2 UCHL1 CETN3 ATG7 ATRX ARF5 UTP23 METAP1 TARDBP LRRFIP1 SDCBP ECT2 SRM AHNAK DNAJC17 PDLIM5 HNRNPA1 RCC2 FLNC ATP5PB CEP250 AP3S1 SAP30BP DHX9 RBM12 NAP1L1 SLC2A3 PES1 YES1 USP9X ATXN2L UBTF MMRN2 ITPR2 CSNK2B CTCF KDM3B PSMD4 YWHAE PSAT1 KDM1A NUP155 IMP3 CDK13 PSMA5 CEP290 CWC22 MCM2 EHMT1 HNRNPA0 HEBP2 MRE11 AP2A2 BOD1L1 UBR2 RECQL PRPF38A NCOR1 UBE2G1 CHMP1A SMARCC1 ZC3H18 PDCD6IP GTPBP4 UBE2K DDX27 RPN2 NUP133 PDCD4 RPS14 NGDN CLUH SCAF11 EIF2B2 TSFM SEC24B SLC25A6 OSBPL8 PDS5A ECHS1 RBM10 RBFOX2 EMC1 NIFK NOL7 DLST CTNND1 SAMHD1 DDX24 CIAO2B LARP4B TSPYL1 GNA11 PRPF31 MRPL44 ARHGDIA NUP107 USP5 YTHDF3 MTREX NUMB BAZ1A ACAD10 MAPRE1 NOL9 CLTA AKAP12 EIF2B3 RPL26L1 ACO1 DRG2 DRG1 HSD17B11 ABCF2 VPS29 PSMD8 MAP2K3 PPP2CA DDX18 USP22 SMC6 IRAK4 INTS1 CDIPT PPP2R5E VPS52 SEC24C TGM2 ACTR1B TFB1M MACROH2A1 AP3D1 CCDC86 PAPSS2 EPG5 RABGAP1 ATG4B SNX3 RPL3 XAGE1A KIF1B NIP7 NUDC GATAD2B HADH CLTC MAGED2 MPHOSPH6 TUBB6 LTV1 FDFT1 PSME3 ERP44 C11orf98 CD2BP2 FSCN1 SMPD4 PLCG1 DHX16 HDAC3 RPS29 MBD3 MTCL2 PWP1 SCRN1 PPP1R18 HNRNPA2B1 BAG6 TYMS DNMT1 STRBP SMC2 SPTBN1 RPL27 RPL21 TRIM32 CPSF6 TIMELESS OLA1 ANP32B MBNL1 ZC3H15 FANCA GOLGA2 PSMD3 ABI1 SF3B6 RAB10 MCM5 PTPN12 ACADM BCAS2 USP32 BLVRB NOL10 EIF3L DICER1 TECR FKBP15 ERH DENND4C ARHGEF40 PHGDH MAP2K1 DDX5 RPS4X RPAP3 RPS6KA3 TOPBP1 TALDO1 FHOD1 SYNM NCAPD2 TSEN34 HAUS3 UQCRFS1 FUBP1 OSBPL11 GSTO1 ZNF384 CAPZA1 NARS1 TES MRPS16 TRAM1 DYNC1I2 HMGCS1 VKORC1 ATP5PO UTRN ZNF143 HMG20A SACM1L AKAP9 ELOVL1 SMARCAD1 COPS5 TIPRL ACTB TTI1 IFIT5 NUP205 UAP1 XRN2 MYG1 SRP72 CCAR1 SNRPA1 IRGQ NPEPPS H1-0 UACA GBF1 WARS1 PEF1 HDAC6 DCUN1D1 ILKAP ELOA CAND1 NOL6 PSMC1 CNOT12 SEC13 POLD3 GNL2 POLR1F UNC45A METTL13 REPS1 GRSF1 MSMO1 WNK1 NSA2 NDUFV1 AARS2 SAMD9 HM13 PSMC4 TOP3A USP19 ACSL4 CENPM YBEY ZNF146 MYH9 TUBA1B GANAB RPS8 HGH1 LUC7L2 PKN2 RPL7A MTIF2 H2AC21 IPO8 NELFB CTPS1 RAB2A GOLGA4 EBNA1BP2 PSMD12 CEP63 LRRC47 POLR2C CDK11B COPS4 BRAT1 BLM GTF2B HADHA SUCLG1 RTCB SF3A1 H1-2 WDR5 UQCRH RPRD2 UBAP2L ARFGAP2 ZNF30 RBM15 SCAF1 TIGAR PSMB2 RSBN1L ARL1 EBP ZC3HAV1 PRDX4 CAV1 TFRC NPM3 CSTF2T SUPT16H RPF1 RPL4 EIF3A PPIH DUSP12 PIN1 CARM1 HDGF OGFR SMARCA1 HSDL2 SYAP1 RAD50 SLC39A14 CYP20A1 ELOC SRBD1 MCM6 TSN SEPTIN11 DNTTIP2 MCM3AP VASP KPNA3 CIT PRRC2A ATAD3A SLC25A24 NT5C2 SNRPB2 PBK TOR1A CDK1 MTCH2 NDUFS8 MPV17 IFIT2 ORC5 CORO1B TAP2 POLA2 COPS8 SEC16A MSN WDR55 RPSA ARHGAP1 QSER1 SEC23B PLS1 CTSB PPP6C ADI1 MRPS34 BYSL TOMM70 DCP1A ALG3 HSPBP1 CDC42 RPS6 LMNA ARID1A PSMA2 STAT1 CLIP1 ZC3H14 API5 TAF6 PARP4 PRDX1 ANXA7 NOL8 MT-CO2 CPSF1 DCTN2 PGRMC1 PRPF19 IGF2BP2 WFS1 MRPS24 FAM184B HNRNPK TAF15 XPO7 RPL23A RRP7A ECH1 H3C1 PTCD3 COLGALT1 VDAC3 GMPS FBXO17 NOC3L CUL1 STIP1 PBRM1 SNW1 TUBA1A CLASP1 DNAJC11 PLAA MCM3 RAP1GDS1 ABCF3 SF3B5 ATP6V1H PML HP1BP3 RPL10 RPL31 PPP4R3A ABR EXOSC10 NEK9 RPL6 CALCOCO2 SLX9 ABRACL ERAL1 TIMMDC1 U2AF1 CBX5 PTDSS1 ORC2 U2SURP MRPS5 SRRM1 DDX17 TRIM28 BRD4 RNMT EPS8 IFI16 STK38 ALDH7A1 IWS1 GNAI1 XPO5 IGBP1 ACACA UBR5 SPATS2L SETDB1 RHEB DDX52 MAPK1 ADAR TRAP1 H1-5 TONSL NUP160 TM9SF4 PPP1CC FAM91A1 TBCE SAMM50 MAPKAP1 MEPCE APRT RPL38 G3BP2 IRF2BPL LACTB DNAJB1 ALYREF YWHAB ERAP1 CALM1 TDRD12 ACAA2 ELAVL1 ANXA6 HMGB1 RNF20 EIF3H TRIM38 MDH2 CCT6A AAMP RPS13 ARFGEF1 SBNO1 EZR SCAF4 SRP54 IARS1 YTHDC1 PI4KA ATM ITSN2 DHX30 CCN1 NVL DOCK7 HS1BP3 RDH11 HSPA4L CMAS PRP4K PHB2 G3BP1 NKRF RPL35 TUBB4B SYNCRIP EPM2AIP1 PHPT1 VARS1 ACTL6A RAB11B MEMO1 CRNKL1 GOLT1B CSE1L PARP2 SUB1 HERC2 FOCAD DHX29 USP10 DAP3 CKB NOMO1 PPP1R10 RGPD5 SNRPF AP2B1 DNAJB6 ATP13A1 PSMC6 MCTS1 SPC25 ACSF3 RPL17 CLPTM1L NASP PPIA LMNB2 CDC5L RPL14 DIAPH1 EHD4 SART1 SAP18 HNRNPD MTA3 LGALS1 NDUFS3 EIF2AK2 MYL3 HNRNPR UBAP2 H2AB2 PSMD13 RCC1 PRIM1 DDX49 UBE2D3 RHOC PNMA1 AGK SPTLC1 TUBGCP2 NCOA5 CDK9 FADD MRPS26 CHLSN TMEM43 SF3B3 UCHL5 MRPS27 ROCK2 PFAS PHB1 FLNA CORO1C GTF2I CTTN SRRM2 NAA10 DBNL ARHGEF2 SUGP2 EEF1A1 TRIP4 CRK DDX42 TUBA1C MDN1 ELP1 PAK4 ZNF687 RELB UBA6 CAPN2 NCKIPSD LLPH BOLA2 LARP7 PLAUR LARP4 NCAPG MRPL15 DPM1 SQSTM1 COPS2 TSPYL5 VPS18 HSP90B1 TXNDC9 DCUN1D5 NPLOC4 PUM2 NXF2 CMTR2 DDX56 RPS19 PTK2 DYNLT1 NCBP2 PRIM2 UTP4 XPOT XAB2 AATF DARS1 PNN RUVBL2 USO1 ORC3 SMC1A NCEH1 SFXN1 SEPTIN9 RMP64 SRPRB ITCH TBCB CUL2 EIF5 PFN1 HDLBP CIP2A ESYT1 NFXL1 CLIC1 HSD17B12 ZNF280C RPL39 RPA1 RNF213 RPL18A SLC25A13 PGAM5 SUN1 BCLAF1 TSR2 STT3A POR NXN CHERP DBN1 RIPOR1 STOML2 PM20D2 NME2 HPF1 KPNB1 TTK MTHFD1L DARS2 THRAP3 SNRPE CAPN1 TOM1L2 RTCA TWF1 CSRP1 GPKOW TARS1 DDX41 RPL11 ATL3 HDAC7 SFSWAP LIN28B CSDE1 SEC23IP ESF1 CLINT1 PRPF6 NFKB1 SLC25A5 GDAP1 THOC3 MACROH2A2 DHX37 ARPC3 PDE12 EIF4E ALG10B CENPC MECP2 ATAD2 EEF1G G6PD SEC61A1 HSPB1 HFE AP1G1 LRBA HDHD5 SARS2 CNP SMARCAL1 OPTN ANAPC4 TUBB FARSB AKAP8L CAPRIN1 EEF1E1 CENPK HNRNPDL ACAT2 TFAM YY1 ADD1 POP7 TFB2M RMND1 GFPT1 LEO1 EXOSC1 RSL1D1 PTBP1 TOE1 XPC RPS9 PPP1R7 TMEM11 C1QBP PTBP3 CYRIB LDHA TCP1 MYH10 STAG2 RPL18 NDUFA5 RAB3GAP2 NDUFS1 RAD21 USP8 RALY CANX

Column: 41467_2018_6365_MOESM4_ESM.xlsx-MLN-Gene_Name
Caption: of nuclear aggregates upon proteotoxic stress is not dramatically affected upon NEDD8 knockdown (Fig. **1**)  Supplementary Data 1
Genes (1824): CS CCT7 PLIN3 MAP1B GIPC1 NMD3 OVCA2 RPTOR ILF3 UBA2 NIFK RPL14 NDUFB10 NT5E PES1 CNN3 IGF2R PSMB1 RRS1 KPNA4 MTHFD1 SEPTIN9 ACACA VPS26A SURF6 MAGOHB ORC4 UBXN1 TELO2 EIF3B RGPD8 MLF2 PPIG PIR TIPRL FBLL1 EEF1A1 NUP214 POFUT1 ITM2B POLR2C U2SURP PRKAR1A H3-7 RRBP1 MYBBP1A SNRNP200 PSMC4 SOAT1 HSPA4 PRAME EEF1G NDRG3 NUP43 COX6B1 UBR1 AHCY BRAT1 MYG1 DDX5 EIF4G2 DHX38 OGA INTS3 RBM27 MAP2K1 KDM1A FMNL3 LARS1 IPO9 CDCP1 CPSF3 ARMCX3 RPS24 AATF YARS2 TARDBP SGTA GDI2 CDK5RAP3 PPIA FBXL15 TOM1 QRICH1 PSMA4 MYEF2 FLNA MCM5 RBM19 CLTC EIF4H STAG1 NCOA5 MFAP1 H3C15 ACTB MEN1 TRIP13 HSPB1 DCTN3 AIMP2 SNRNP40 YWHAE ESYT1 SCFD1 H2AB2 RRP9 REXO4 EML4 FMR1 HECTD1 NLE1 RELA UTP23 NUP107 TRAP1 DSTN SLIRP RPAP3 VPS52 CWC27 GOLGA2 PSMD1 HMGCS1 NOLC1 HNRNPUL2 RBBP6 ROCK2 ARPC2 UFD1 RARS1 MVK NAP1L4 FCF1 ZC3H15 FAM91A1 UTP20 FHOD1 UBR2 SRPRA SMARCE1 RPF2 HNRNPR BUB3 NIP7 MCM3AP PAFAH1B2 THOC2 NOC4L SEH1L ERCC3 PPP1CA TSFM SNX6 UBQLN2 PHB1 POLR2H ZFR DDX49 EIF6 SRSF3 VPS18 EIF3C RALY CNN2 RBM4 WFS1 CAV1 PAFAH1B1 KPNA3 H2BC12L PRPS1 UBE2D2 PLCG1 SP100 COMMD8 LMNB1 USP24 HSP90AA1 AKAP8L CLIC1 FKBP4 TDRD12 MTCH2 ESF1 FEN1 DDX31 PLEKHA5 BANF1 MPRIP ATAD3A GSTM3 HSD17B10 HNRNPH3 GABPA TBL1XR1 PSMC2 CALCOCO2 SMC6 USP9X NUP155 STAU1 TUBB6 CUL7 CDK6 SPC24 NUP160 VPS50 GNAS RBM3 PNO1 GNA11 ANP32E CTNND1 CCT8 DHX36 RAE1 CKB COPS4 ARAP1 PML PPP2R5C COMT COPE PSMA7 COPG1 USP47 RRP15 ETFA BAG2 RAB3GAP1 LMNA ENOPH1 NSFL1C HNRNPD TUBA1B TOMM40 NUP133 WTAP CDC37 RPS16 RUVBL2 NUP37 CDC42BPB EPHA2 PSMD6 AHCTF1 PPP2R5D RPS23 PSMD5 DDX46 TXNRD1 GNAI3 PHGDH EPM2AIP1 SORD MAP1S NPM1 AP1M1 RPL28 SMCHD1 NUMA1 ITCH COPS2 COPA H1-0 RTCB USO1 GLS SF3A1 PCBP1 SRSF5 TEX10 RPL13 TXNL1 STT3B COPS5 TNPO3 CGAS PSMA5 MAPRE1 WDR43 SQSTM1 ANLN RPL36 PEA15 HNRNPA1 POLR2A EFHD2 AQR IDI1 RPRD1A SNU13 CAPZA1 MRPS22 ERCC2 ERP44 DYNC1I2 HSPBP1 RPL30 CLIP1 DPP9 CDK12 IMP3 MCMBP AKAP8 U2AF1 LTA4H DSG2 PIP4K2C SCAF8 SF3B3 ZNF384 EEF1B2 AHSA1 LIG3 ABCD3 EIF2AK2 CSNK2A2 AHNAK RPL26L1 RPRD2 VPS29 TFG H1-10 RBM39 ELAC2 NUP153 NCOR2 H2BC11 INTS6 DDX27 MAGEA10 RFC4 CYFIP1 NEFM NUDC PPIL3 PRPF38A ABI1 ACTR3 RNF213 RPS9 UFL1 SF3B2 TOE1 MDN1 RFC3 RBMX BTAF1 ACTN1 VDAC1 FUS RANBP2 DIDO1 GRHPR RBM42 DDX42 EEF1D STAT1 NECAP2 ECH1 RSF1 SMARCA5 NCBP1 HNRNPU RPS5 SCRN1 SUPT6H INTS1 RCN1 PTPN23 SIPA1L1 NUP93 SEC13 PBDC1 YBX3 POM121 RANGAP1 COPB1 EIF3I RPL36AL HEATR1 LDHA DYNC1H1 CDC73 YWHAG RASA1 TSG101 STAM MAP7D1 PRMT5 CEP250 BAZ1B GALK1 PARP1 SKIC2 RAB11B DDX3X TIMM50 PPP2R5E EXOSC10 PRPF31 GANAB DIMT1 FSCN1 DHX37 DHX16 COMMD3 TRA2B PCBP2 ELAVL1 TUBB DNAJB6 RECQL RPL27A PGM3 MED12 GLUD1 HPF1 SAMD4B H2AC18 DDX10 PABPN1 GNL3 MED23 OLA1 KPNA1 NDUFA9 COPS6 PNN ABCF1 RPLP0 TRMT2A CEP170 VRK1 POLR1G LIN28B TBK1 BAG6 MTA2 HMGB1 H1-4 WARS1 EDC4 PPP4R3A SLFN5 EIF3F PEG10 FHL2 GNB2 SAP18 SPTBN1 WDR5 PLAU ACP1 DIS3 SRSF11 H1-5 RPS19 PM20D2 ORC5 PRPF3 NVL TARS1 GNAI2 PDP1 SFPQ GOLGA4 OSBPL9 UGDH NSUN5 CAND1 RAB7A SF3B1 ADRM1 PDLIM7 EEF2 GFPT1 EIF2A ACTR1B GAR1 H1-2 CHD4 RPLP1 BRD4 MAPRE2 RBM12B AP2A2 CSTF1 ADD1 SAE1 RRP1 CMAS EIF3K DBN1 GNL3L MYO1C GEMIN5 SUB1 RAB21 MRPS23 KIF13B RFC5 PMVK IGF2BP2 DCTN2 CORO1C HINT1 ACSL4 DECR1 HACD3 AKAP12 LUZP1 IFIT5 C19orf47 AAMP SRPK1 POLR2B DDX41 ARID1A AASDHPPT AIP CLUH RABGAP1 RPL37A ATP6V1E1 RIPK1 H4C1 SEC23B CPSF6 NDUFS2 RIOX1 RPS27A NARS1 ERBIN AP2M1 GCN1 EEF1E1 GIGYF2 PRRC2C YES1 MTX2 ILF2 UBE2M NACC1 UBA6 PPIL1 RAD50 RB1CC1 GATAD2B CALR MCM3 PSME2 RPS10 AIFM1 RPL15 FLNC ABT1 CUL3 DNM2 VCL CRNKL1 DDX6 VPS45 CSNK2A1 PRPF6 RACGAP1 ABCF2 DOHH SEC61A1 TFRC RPS17 LRPPRC NUP88 ACAD9 G3BP1 RPS7 SMC1A ELOA FBXO17 MTA1 IPO11 TRAPPC3 RPL9 RACK1 APOL2 RPLP2 BCLAF1 EIF4G3 LMAN1 ZC3H13 FBXL12 XRCC6 TRIP11 PPP1CC YBX1 GSTP1 AP2B1 RFC2 LARP7 PPP2CA WDR74 MAPK1 HMGB2 NUP210 SF3A2 MYO9B CANX CSTF3 TARBP2 CCDC88A SON FDPS GLOD4 PRIM2 TPI1 RBM10 PAPOLA HSP90B1 SRSF2 IPO8 RIC8A EIF5B H3C1 GEMIN4 MYO5A CTPS1 RPL10 CCN1 ACTG1 RAI1 NOL11 GAK PABPC4 MCM2 ARHGEF28 EZR ATP6V0D1 MAP4 HSPA9 SYNM NOP14 SAFB NOP16 LRRFIP1 USP36 CCDC59 EIF3E ERO1A AUP1 CDC40 PPP1R12A MBD1 HSD17B4 UCHL1 URB2 ZC3H14 HNRNPM RAB10 MRPS9 EIF5A MPHOSPH8 NOP9 TRMT112 HMGA2 AARS1 PATL1 NUDT1 RPL22 WDR46 SNX9 CFAP20 RPS12 PPP1R18 CDC5L ILK MYL12A ACIN1 TFAM CYB5R3 EFTUD2 MAGED2 RPL7L1 XPO5 NOP2 SCAF1 SCRIB COIL AAR2 PAIP1 CACYBP PDCD6IP RPS14 POLDIP3 HDAC1 UTP3 NDUFS3 EIF2S2 TBCB SPART CMPK1 CDK9 CDK11A MRE11 RPS13 TRRAP INF2 POP4 PTBP1 VIM CARS1 WRNIP1 ARFGEF1 PXN GNB1 RPS3 HSPH1 RBM17 PEPD PPA1 RRP36 GSDME AIMP1 NELFA MACROH2A2 KARS1 ANAPC1 CD2AP MRPS35 RBM14 VARS1 UTP18 RPS2 ISY1 SH3GLB1 PFN2 SH3GLB2 ARPC4 ACOT1 GTF2I GET3 SACM1L POLR2E DTYMK ZCCHC8 PKM RHOC CASP8 SMARCC1 ATP6V1C1 RPL26 SMARCB1 NSUN2 RPL3 SEC24B RBM6 NOMO2 H2AC11 ATP5F1A DPF2 NOP58 SYNCRIP RPS6 FKBP8 ARPC1B SAFB2 RO60 STK10 WDR11 SNRPB SUGP2 NGDN DDX52 SRSF6 DCTN1 TECR UTP6 CLNS1A EIF4A1 EIF3H GPI SUMO2 DDX24 TBC1D5 GSPT1 RAD21 RPS4X H2AZ1 LARP1 TBCE XPO7 RCC1 ATP6V1A ANKHD1 GAPDH SAR1B PTPN1 PLIN2 PRP4K TRMT1L AP3M1 ANXA11 WNK1 TBC1D13 H2AC21 EPG5 SNX3 NUP188 DKC1 HSD17B12 EIF3D MTHFD1L NAP1L1 EEA1 TUBB8 CRK IGF2BP3 NTMT1 ALDH3A2 ARHGEF1 PLS1 PLAUR PLS3 RPL11 RMDN3 DICER1 DYNLL1 SMARCC2 RBM22 SEC24A DPM1 CDK1 LARP4 PRPF4 PSMC1 DDX55 RPL23A SYNE2 VPS35 PRPF8 LBR STOM RPL38 HADHB GET4 HLA-B CAPRIN1 NUDT21 KDM3B FLOT1 BIRC6 UTP14A RFC1 PAFAH1B3 PDE12 CSDE1 PTGES3 PSMD2 RPL27 DDX39A FLNB BZW1 STOML2 CCAR2 ADI1 RTN4 OPTN ATG4B RAVER1 NAA15 NCAPH NIBAN1 LRRC59 CCT5 TRIP12 RNGTT TOP1 RRP8 MCM7 NASP PRKCSH BYSL PDIA3 YWHAQ CHD1 NOC2L AACS SMC3 ATP2A2 HNRNPH2 DBNL RPS26 AKAP9 MRPL15 BMS1 RNPEP DDX23 DHX15 PLEC PRMT1 SF3B6 SUPT16H PFAS P4HB PRKAA1 GPATCH4 ASCC3 MPHOSPH10 SPTAN1 RRP1B CUL2 HDAC7 ORC3 SRSF1 HNRNPA3 CCT6A ABCF3 TALDO1 CKAP4 MON2 RBBP4 RPL6 HNRNPDL VDAC2 PRKAG1 KIF2A ATP13A1 SUN1 ATXN2L FAF2 HNRNPAB RBM33 IK SERPINB6 AP2A1 DPYSL2 NOP53 NSMCE4A RUVBL1 CFL1 SART3 POLR1E PSMA1 PCMT1 NELFB ARID2 GPKOW CIAO2B RPL7 NOL8 COPB2 NUP98 DHCR7 POLR1A POP1 CHTOP GLYR1 SRP68 USP22 GSPT2 AP1B1 TMEM43 ACTR2 KHDRBS1 TBC1D15 ISG15 WDR75 TXNDC9 XRCC5 NMNAT1 KRR1 SDAD1 MYL6 XAB2 EIF2B5 ATL3 OGDH RPL34 UTP4 TBL2 SMU1 YTHDC1 TOP2B LUC7L2 RPL18 HGH1 LRWD1 HM13 RPL21 LUC7L3 NELFCD SNX2 NOM1 RPL10A PBRM1 WBP11 PPP6R3 PPP2R1B DDX47 SBDS MACF1 SIPA1L3 MATR3 XRN2 ERC1 DNAJC9 PDIA6 UNC45A UBR5 DHX9 CSTF2 TXNDC5 CHD2 ARHGEF2 PDCD4 MAK16 MAGOH ARCN1 EHMT1 ZC3HAV1 RCL1 KIF23 TRA2A LMNB2 SREK1 DDOST POR PSPC1 RIF1 DNAJB11 TWF2 LGALS1 MRPS27 DCPH1 HNRNPL EDC3 WDR3 SNRNP70 OSBPL8 BCAS2 AAK1 CAP1 UBXN4 UTP25 FUBP1 NQO1 ANXA1 DLST NOL6 DNM1L MED27 ELOB BCAR1 PSMD4 BLVRB SMG9 SLC3A2 ALYREF DDX51 PDCD11 VASP TAGLN2 SNRPD3 SUPT5H LRBA TPR GTF3C3 KIAA1671 PRDX1 NONO OPA1 UBA3 G3BP2 PPP2R1A GALM RNH1 DDX56 MSH6 SLC25A3 RPL35 ATP5PO NACA TAP1 PFN1 VCPIP1 DHX33 ARMC6 WDR18 RPSA KDM5D TRIM28 RBM15 TCOF1 XRN1 UPF1 SEPTIN11 GSN ZC3H18 SPR MAGEA4 ADAR SDCBP SRRM2 GRWD1 PSMA6 HSPA1A PTCD3 TOMM70 HAT1 MOV10 HPRT1 AK6 FLII CSK LRRC47 TTC4 MYO1B FYCO1 AP1S1 ANXA2 TSPYL1 ZNF638 NAT10 HERC4 PEBP1 DDX17 CTNNB1 MEPCE MCM4 IRF2BPL PDS5B TCERG1 USP14 TJP1 UTP15 NANS RPL23 ACTL6A RBM8A CCT3 CPSF1 YWHAH UAP1 RGPD5 ETF1 RTRAF TTLL12 HUWE1 EIF2AK4 BAZ2A PDHB MDC1 CAPNS1 ZW10 TGM2 CKAP5 RPL12 FRYL LONP1 SUGT1 SPC25 YTHDF3 PPP4R1 ANXA4 SRBD1 USP10 RPL35A TSPYL5 PLRG1 SSU72 MLH1 MYH9 UTRN PCYT1A MGST3 YARS1 HNRNPUL1 SMC2 STT3A PDHA1 RPS11 DEK CORO1B DDX50 DDB1 EIF3G KIF4A NUDCD2 PA2G4 ALDOA TSLIG3B YWHAZ PARP4 PELP1 PRDX4 OAT EMD ARHGAP1 NCBP2 PRKDC DCAF13 PSMD8 ASPSCR1 PSMC5 APEX1 DSP CCDC47 TRIP6 RPL13A RPS18 PLAA RPN1 STK38 RAB2A RBFOX2 PPM1G KIF21A IMMT RPP30 HSPD1 ATXN10 VIRMA UBAP2L HNRNPF TUFM ARF1 SAR1A GORASP2 UTP11 NOL7 ATP6V0A1 MVP SRRM1 MACROH2A1 HNRNPLL SH3GL1 LEMD2 PGAM1 FARSA CLIC4 OGT RPL8 THRAP3 FDFT1 SSRP1 KLC1 HNRNPK NRBP1 MRTO4 MAPK3 RBM12 SCD RELB POGZ PREP LACTB2 SMS MAD1L1 SVIL FIP1L1 USP7 EXOSC3 RPAP1 CLINT1 LDHB NOP56 ACO1 CPNE3 NCAPD2 SENP3 NBAS ACLY ANXA6 SAMM50 RBM34 RPS3A ARPC3 DOCK7 TUBB4B SURF4 NME2 ARMC9 NUP205 NOL9 RAB18 VPS51 LIMA1 SEC63 EIF2B4 TSN RPS15 RHOA RBM28 SNRPE TWF1 MRPS34 SRM G6PD UBR4 RAB32 PGK1 MCM6 FRG1 SF1 ITGA6 CPM FUBP3 CBR1 CNOT1 HNRNPA2B1 PRDX6 IDH1 ELP1 VPS33A SNRPD1 SPOUT1 DNAJA1 TSLIG3A SF3B4 S100A11 TMPO RBMXL1 SRPRB ACO2 RCC2 TCEA1 UBA1 RPA1 LEO1 CNOT12 SMC4 ACTC1 SMG8 NUP85 HGS BLVRA GCLM GTPBP4 HNRNPC RBM26 LTN1 KAT7 STX7 GTF2B PGRMC2 PHIP MSH2 METAP1 HSPA8 PRKCI NFKB1 DDX39B JMJD6 TIGAR CLPTM1 DNAJA2 STAU2 BAG5 PHB2 SRP72 INA CRTAP SCAF11 PCID2 SH3KBP1 DNAJC13 UAP1L1 NCAPD3 ATP6V1B2 SRSF7 EBNA1BP2 HDLBP TCP1 ITPR3 LAS1L EHD4 SHKBP1 DFFA NDUFS1 THOC1 RPL5 PSMA2 NEDD8 KPNA2 ATG7 HSPA5 SRSF4 PPP1R8 NIPSNAP1 EHD1 KHSRP PGRMC1 PIK3R4 TIAL1 NOL10 SNX1 GOLGB1 STRBP SRP14 RDH11 SLC25A5 IARS1 TLN1 CAPN1 PTDSS1 PPIL4 MDH2 SMARCD2 SYMPK CTTN NPLOC4 RAB3GAP2 PPM1F PHF5A ZYX IQGAP1 HP1BP3 SMARCA1 HSP90AB1 P3H1 OGFR UBE2N DNTTIP2 PMPCA TUBB2A SLK ZC3H11A RAC1 SLC25A6 DDX21 AURKB FNTA PPP1R13L PHF14 H3-3A PTBP3 DLAT CHERP CTNNA1 STXBP1 SPAG9 IMPDH2 ARF4 CD44 NSD2 MSI2 SNRPA1 MBNL1 RPL32 CHORDC1 DHX30 RPRD1B ZFC3H1 BTBD1 EPRS1 AXL SYNJ2 KRI1 GTF2H4 PUM3 YY1 NXF1 CUL4A PLD3 HSPA14 EIF2S3 PCNA TNPO2 HNRNPH1 CTNNBL1 DAZAP1 DDX54 RAP1GDS1 CCT4 SNRPA MYH10 FBL RPF1 DNAJC7 ENO1 CTAG1A EIF2S1 URB1 UBE2K GPS1 SSB CSE1L ST13 PRKRA MTREX OXSR1 RPS20 TNPO1 PWP2 EIF4A3 KIF5B GBE1 GART SF3A3 SNRPD2 UBLCP1 CBX3 DNMBP DRG1 RPL31 ATP6V1H CAPZB SLX9 TUBA1A SRSF9 TAF15 NOC3L BUD31 OTUB1 NUDCD1 TRIM33 PPFIBP1 HCFC1 AP3D1 MTA3 BAZ1A SNX5 U2AF2 HYOU1 GTF3C5 TUBB3 CYRIB UBE2Z PSMD7 SEC22B PSMD3 ACTN4 PUF60 PRPF40A PSMF1 SART1 GLRX3 ADSS2 SEC24C XPOT RPL17 PPIB ANAPC7 COPG2 SEC23IP PSMC3 QNG1 TOP2A TASOR TIMM44 CEBPZ NUCLEOLIN MEAK7 GRSF1 CELF1 IPO7 STIP1 CHLSN SERPINE1 CUL4B RPL4 EIF3M DDRGK1 HMOX2 NCKAP1 TUBA1C TES CAVIN1 MTOR IRGQ CCAR1 PABPC1 SARNP DNAJB1 RIPOR1 SNW1 RPL24 COPS3 RPL7A PRKAR2A LASP1 AFDN CLASP1 AKT2 GMPS SNRPG UMPS TACO1 MYOF SRSF10 DST IGBP1 CCDC97 ACTR1A PPP1CB RPS25 KPNA6 PSME4 KPNB1 MMS19 ZFAND1 EIF3J NSDHL TFIP11 KCMF1 RPS27 RRP12 RPS15A RAP1B COPS7A UBTF TPT1 TPM3 DNAAF5 NHP2 PAICS PSMB2 CDK7 LACTB CENPC NOSIP PWP1 SND1 DARS1 WDR33 WASHC4 CCT2 RAN WDR62 CPNE1 FAM120A AHNAK2 EIF3L DAP3 FXR1 IPO5 XRCC1 RBM25 PUS1 GNL2 RANBP1 CBX5 HADHA STAT3 SRP54 EIF4G1 KRT18 TRIM25 EHMT2 FARSB EPB41L2 USP5 NCAPG FAM50A DIAPH1 PCNT SPTLC1 MKI67 RBBP7 HBA1 RAB14 FYTTD1 IFI16 CBX1 RPS8 SEC23A PAK2 PFKP ACSL3 SHMT2 PGD MEMO1 BOP1 CPSF2 PRPF39 PAF1 RPL18A PSMD13 PPAN LRSAM1 ADNP KTN1 NSF FASN HNRNPA0 LYPLA2 COTL1 XPO1 AP3S1 NPM3 HSPA6 POLR1C ARHGDIA AP3B1 DLD PRPF19 PAXBP1 UHRF2 EIF3A COPZ1 SEC16A CAPZA2 RIN1 MAP2K3 GBF1 RSL1D1 SYNE1 TSR1 UGGT1 LYAR PSMD11 APRT TMOD3 FABP5 NEDD4 RPN2 WAPL CPNE8 THOC5 WDR36 SEPTIN7 ECPAS YLPM1 PRKACA NFKB2 FXR2 SMARCA2 PSIP1 METTL13 NT5C2 NEK9 IGF2BP1 NPEPPS PELO PSMC6 AARSD1 MSN NSA2 PRDX5 STUB1 SERPINH1 TMEM33 GAPVD1 ZNF512 TFCP2 USP39 SUMO1 HDGF TBL3 ATP5F1B UBE4B GTF3C1 IMP4 NIBAN2 GCC2 MAP2K2 DNAJC2 RPL19 TOMM34 SNRPB2 PGAM5 SUMO3 CWC22 MAPK14 TOR4A MRPS2 MYO6 SRRT SIN3A WASHC5 DNAJA3 CD59 DRG2 CD2BP2 CAPN2 NXF2 HDAC2 SNX27 RPA2 ANXA5 SEPTIN10 AFF4 H2AC25 GNL1 STRAP TPM4 ATIC DDX18 ERH PPIH INTS2 DDX1 VCP TBCD BRIX1 C1QBP COASY TP53BP1 SLTM ZNF326 RRP7A AP1G1 YWHAB WDR12 FTSJ3 UHRF1 PSMD14 PPHLN1 SMC5 TYMS RNPS1 PSMD12 TRAF1 WDR1 WDR55 CAMK2D ASNS PDS5A CAD IPO4 SEC31A RUFY1 AK1
